Source: Rummagene, which extracts columns of genes from supplementary tables. Genes are given as human symbols even where the study used another organism, and not in the table's order.

Genes (32): ALDOC ATP5MC1 ATP5ME ATP5MG ATP5PF ATP6V0B ATP6V0E1 ATP6V1B1 ATP6V1D BNIP3 BNIP3L DDIT4 DDX11 EGLN3 FAM162A NDUFAF1 NDUFB2 NDUFB3 NDUFB6 NDUFB8 NDUFS1 NDUFS6 NDUFS7 NDUFS8 NDUFV3 PDK1 PGK1 PPP4R3B UQCR10 UQCRC2 VEGFA WDR5B
Column: JBB2010-878709.nxml--Unnamed_1
Caption: effects of tuning ε on the oxidative phosphorylation signature. The results are shown in **Table 5**  Tuning the oxidative phosphorylation signature by changing the ε parameterNDUFS85694—NDUFB37289ATP6V1B1ATP6V0ESMEK2ATP5INDUFAF1100ATP6V0BATP5L50ATP5G1

Genes (30): ALDOC ATP5ME ATP5MG ATP6V0B ATP6V0E1 ATP6V1B1 ATP6V1D BNIP3 BNIP3L DDIT4 DDX11 EGLN3 FAM162A NDUFAF1 NDUFB2 NDUFB3 NDUFB6 NDUFB8 NDUFS1 NDUFS6 NDUFS7 NDUFS8 NDUFV3 PDK1 PGK1 PPP4R3B UQCR10 UQCRC2 VEGFA WDR5B
Column: JBB2010-878709.nxml--Signature

Genes (16): ATP5MG ATP5PF ATP6V0E1 ATP6V1D DDX11 NDUFB2 NDUFB6 NDUFB8 NDUFS1 NDUFS6 NDUFS7 NDUFS8 NDUFV3 PPP4R3B UQCR10 UQCRC2
Column: JBB2010-878709.nxml--Probeset

Genes (10): ATP5MC1 ATP5ME ATP5MG ATP6V0B ATP6V0E1 ATP6V1B1 NDUFAF1 NDUFB3 NDUFS8 PPP4R3B
Column: JBB2010-878709.nxml--Gene_Name

Paper: PMC2905945
